Paper: PMC12506025
Gene lists read by software from the paper's tables and supplementary files (Rummagene). Names were converted to human gene symbols, whatever the organism studied; row order is not kept.

Column: 12935_2025_3982_MOESM2_ESM.xlsx-Table_S1-Unnamed_2
Genes (37): NOS2, SLC6A6, TSPO, GLUD1, SLC1A4, RHBG, SLC7A6, CTNNB1, SLC12A2, PRKCG, AQP4, SLC1A3, PLA2G2A, NPPA, CAT, GLUD2, GSR, SOD1, OTC, GFAP, GLUL, PRKCA, CPOX, ALB, OGDH, ULK2, DRD3, GLS, NOS3, MIP, MAOB, HMOX1, SIRT5, ADCY1, DUSP19, MED1, MTOR
